Source: Rummagene, which extracts columns of genes from supplementary tables. Genes are given as human symbols even where the study used another organism, and not in the table's order.

Genes (10): F7 F2 F11 F9 F12 F3 ATP5PF F10 F5 F8
Column: pharmaceutics-14-01934.nxml--Formulation
Caption: 2 independent variables with 5 replications and center points, yielding 13 experiments in total (**Table 2**)  Complete design layout corresponding runsF1F2F3F4F5F6F7F8F9F10F11F12F13

Paper: PMC9501376
